Paper: PMC8182434
Source: Rummagene, which extracts columns of genes from supplementary tables. Genes are given as human symbols even where the study used another organism, and not in the table's order.

Column: mmc1.docx-0-Item
Genes (9): SLC43A2, SLC6A19, PDP1, ASL, SHMT2, SLC1A1, SLC7A6, GLUD1, SLC38A2
